Paper: PMC4367978
Gene lists read by software from the paper's tables and supplementary files (Rummagene). Names were converted to human gene symbols, whatever the organism studied; row order is not kept.

Column: 40246_2015_25_MOESM2_ESM.pdf-0-Gene
Genes (69): GSTM1, INMT, TMEM184A, CCDC88A, CTSC, RNF216, PRPS1L1, EGFR, SULF1, TTYH3, MKI67, RAB40B, BUB3, CCT5, GSTM4, PCOLCE, SAMD12, VRK2, STK31, MXI1, JPT1, GTF3C2, RPS20, BCL2, ZMYND11, STON1, AAK1, TTPA, RAB2A, MRPS17, SRSF2, ARL3, RAB1A, CSNK1D, MEP1B, DAB2, ELOC, PPP1R42, RRM2, ABLIM1, INPP4A, IL7R, EVI2A, HGF, SERPINE1, SPAG1, FGF1, MTMR12, GALR1, VCAM1, RAPGEF5, XPO1, GTF2A1L, GSTM2, PDE7A, MSC, PHTF2, SOSTDC1, TOX, TBL2, OC90, NKAIN3, ITGB4, SLC16A3, ZNF713, IFT88, IL2RA, LPCAT1, LIMK1

Column: 40246_2015_25_MOESM2_ESM.pdf-1-SEC23IP
Genes (50): PREB, TMEM17, TMEM127, PLB1, CFAP43, LUC7L2, CFAP53, GPR26, STON1-GTF2A1L, SLC26A5, INKA2, AVPI1, AUP1, CYRIA, INPP5F, EFR3B, SND1, SLC35B4, LRRTM4, BTBD16, NPLOC4, TTC12, PAPOLG, TTC31, KBTBD3, MTURN, AHCYL2, GAREM1, TMEM209, VWA2, ASAP1, CYRIB, SLC4A5, HSPA12A, SLC30A6, REG4, TSGA10, ZNF479, TMEM65, HERPUD2, NEGR1, BIRC6, ANLN, NNT, CHST9, TMEM168, CTRC, CCDC172, SUPT7L, DNAAF11

Column: 40246_2015_Article_25.pdf-3-Gene_symbol
Genes (17): SLC25A12, CSRP1, EFHC2, PTGIS, GRIK2, CD72, FAP, COL10A1, ADH1B, HMGN5, FAM177A1, CCT5, PEG3, SPP1, QTMAN, TDP1, GRIK3

Column: 40246_2015_Article_25.pdf-6-Genes
Genes (9): CSNK1D, GSTM1, GSTM2, LIMK1, SERPINE1, GSTM4, DAB2, HGF, PREB
